Source: Rummagene, which extracts columns of genes from supplementary tables. Genes are given as human symbols even where the study used another organism, and not in the table's order.

Genes (11): DCTN1, DCX, DYNC1H1, KIF1A, MAPT, PAFAH1B1, TUBA1A, TUBB2A, TUBB3, TUBB4A, TUBB4B
Column: v1.xml-Table_1-Gene_s

Genes (7): ACTB, ACTG1, FLNA, INF2, PFN1, SPTAN1, SPTBN2
Column: v1.xml-Table_2-Gene_s

Genes (5): DST, GAN, GFAP, NEFL, PLEC
Column: v1.xml-Table_3-Gene_s

Paper: PMC13664756
